Paper: PMC4706074
Source: Rummagene, which extracts columns of genes from supplementary tables. Genes are given as human symbols even where the study used another organism, and not in the table's order.

Column: v1.xml-Table_3-RH_Clones
Genes (37): CCNI EPHA5 MAEA RAB28 STX18 RBPJ CPEB2 DCUN1D4 ADGRL3 SHROOM3 GBA3 UCP1 SPATA18 STIM2 LNX1 KLHL8 RHOH RCHY1 DRD5 NWD2 PCDH7 SORCS2 MAN2B2 LIAS CCNA2 GRPEL1 IGFBP7 HS3ST1 TBC1D1 ARHGAP10 PPEF2 PPBP REST KDR KLF3 ART3 KIT
